Paper: PMC5385063
Gene lists read by software from the paper's tables and supplementary files (Rummagene). Names were converted to human gene symbols, whatever the organism studied; row order is not kept.

Column: 12889_2017_4217_MOESM1_ESM.docx-3-Unnamed_0
Genes (8): C2 C6 C4A C12orf57 C5 C7 C3 C9

Column: 12889_2017_4217_MOESM1_ESM.docx-4-Unnamed_0
Genes (6): MAB21L3 ACKR2 CENPX UBA7 DIO2 DIO3
